Paper: PMC10833472 (part 2 of 3)
Gene lists read by software from the paper's tables and supplementary files (Rummagene). Names were converted to human gene symbols, whatever the organism studied; row order is not kept.

Column: pwad039_suppl_supplementary_tables.xlsx-Table_S5-Unnamed_1
Genes (1059): A2M AANAT ABCB11 ABCB4 ABCC1 ABCD3 ACAT1 ACE ACE2 ACP3 ACTA1 ACTA2 ACTB ADAM10 ADAM17 ADAMTS1 ADAR ADD3 ADIPOQ ADIPOR1 ADIPOR2 ADORA2A ADRA1A AEBP1 AFP AGAP2 AGER AGL AGO2 AGRP AGT AGTR1 AGTR2 AHR AHSA1 AIMP2 AIRE AKAP12 AKR1A1 AKR1B10 AKT1 ALAD ALB ALDH2 ALDH7A1 ALLC ALOX5 ALPP ANGPT1 ANGPT2 ANGPTL2 ANKS6 ANPEP ANXA2 ANXA5 ANXA6 AOC3 AP1S1 APLN APLNR APOA4 APOB APOE APOM APRT AREG ARG1 ARHGEF1 ARHGEF2 ARHGEF7 ARL6 ARMH1 ARNT ARRB1 ARRB2 ARTN ASCC1 ASCL1 ASH1L ASL ASRGL1 ATF2 ATG14 ATG2A ATG5 ATIC ATM ATN1 ATP7B ATRNL1 B2M BAK1 BAMBI BAX BBIP1 BBS1 BBS10 BBS12 BBS2 BBS4 BBS5 BBS7 BBS9 BCHE BCL2 BCL2A1 BDNF BECN1 BEST1 BGN BID BMP1 BMP2 BMP7 BMPER BRD1 BRD4 BRSK1 BRSK2 BSG C1QB C1QTNF7 CALCA CALM2 CAP1 CAPN2 CARD10 CARD9 CASP1 CASP3 CASP8 CAT CAV1 CBLIF CBLL2 CBR1 CC2D2A CCDC28B CCDC88A CCL2 CCL20 CCL27 CCL3 CCL4 CCL4L1 CCL4L2 CCL5 CCN1 CCN2 CCN3 CCN6 CCND2 CCNE1 CCR1 CCR5 CD14 CD151 CD163 CD248 CD274 CD34 CD36 CD38 CD40 CD44 CD5L CD68 CD74 CD81 CD9 CDC50A CDH11 CDK4 CDKN1A CELF1 CEP290 CFAP418 CGA CHDH CHI3L1 CHIT1 CHRM3 CIDEC CISH CLEC7A CLTC CLU CMAS CNBP CNR1 CNR2 COL11A2 COL18A1 COL1A1 COL1A2 COL3A1 COL4A1 COL5A2 COMMD1 COMP CORIN COX8A CP CPT2 CREB1 CREBBP CRK CRNKL1 CRP CSF1 CSF3 CTF1 CTHRC1 CTNNB1 CTSB CTSL CX3CR1 CXCL10 CXCL11 CXCL12 CXCL16 CXCL2 CXCL6 CXCL8 CXCL9 CXCR3 CXCR4 CXCR6 CYBA CYBB CYGB CYP1A2 CYP26A1 CYP27A1 CYP2D6 CYP2E1 CYP2R1 CYP3A4 CYS1 DCDC2 DCN DCTN4 DCTN6 DDAH1 DDOST DDR1 DECR1 DES DHCR7 DKK1 DKK2 DLAT DLL4 DLX3 DMD DNASE2 DNER DNM2 DNMT1 DPP4 DPP9 DUSP5 DUSP9 E2F1 EBNA1BP2 ECM1 EDN1 EDNRB EGF EGFR EGLN2 EGR1 EIF3B EIF4E ELANE ELAVL1 ELAVL2 ELK3 ELN ENG ENPP2 ENTPD1 ENTPD2 EPAS1 EPCAM EPHB2 ERN1 ERO1A ESR1 ETV6 EXTL3 EZH1 EZH2 F10 F13A1 F2 F2R F2RL1 F3 F5 FABP1 FABP2 FADD FADS1 FAH FAM168B FAS FAT1 FBL FBLN5 FBN1 FBRS FBXO31 FETUB FGF19 FGF2 FGF21 FGF4 FGF5 FGF7 FGFR1 FGFR2 FLT1 FMOD FN1 FNDC5 FOXA2 FOXA3 FOXF1 FOXM1 FOXO1 FOXO3 FOXP3 FSTL1 FUT1 FZD7 GABPA GADD45G GAS6 GATM GBA1 GC GCKR GDE1 GDF11 GDF15 GDF2 GDNF GFAP GFER GGT1 GGTLC1 GGTLC3 GLI1 GLI2 GLI3 GLIS3 GLO1 GNAQ GNMT GNPAT GOLM1 GPC3 GPD1 GPR35 GPT GPX1 GRAP2 GRB2 GRN GSK3B GSPT2 GSR GSTA3 GSTK1 GSTT1 GTF2H1 GZMB H2AZ1 HABP2 HACD1 HAMP HAS2 HAVCR2 HBB HBE1 HBEGF HDAC1 HDAC11 HDAC2 HDAC4 HDAC9 HDC HDGF HES1 HFE HGF HGFAC HIF1A HIF1AN HINT1 HIPK2 HK2 HLA-B HLA-C HLA-DRB1 HLA-G HLF HMGB1 HMOX1 HNF1A HNF4A HNRNPA1 HOXD13 HPD HPGDS HPN HPSE HPX HRC HSD11B2 HSD17B13 HSF1 HSPG2 HTN3 HTR2A HTR7 HTRA2 HYCC1 ICAM1 IDH1 IDO1 IFI27 IFNA1 IFNA13 IFNB1 IFNG IFNGR2 IFNL3 IFNL4 IFT122 IFT140 IFT172 IFT27 IGF1 IGF2 IGF2R IGFBP1 IGFBP2 IGFBP3 IGFBP7 IKBKE IKBKG IL10 IL11 IL12A IL12RB1 IL13 IL13RA1 IL13RA2 IL15 IL17A IL17F IL17RA IL17RC IL18 IL1B IL1RN IL22 IL23A IL25 IL2RA IL31RA IL32 IL33 IL34 IL37 IL4 IL6 IL7 IL7R IL9 INHBA INPP5D INPP5E INSR IRF5 IRS2 ISG20 ITGA1 ITGA11 ITGA5 ITGA9 ITGAM ITGAX ITGBL1 ITIH4 ITPA JAG1 JAK1 JAK2 JAM2 JAM3 JCHAIN JUN JUND KCNH8 KDM3A KEAP1 KHDRBS1 KIR2DL3 KITLG KLF2 KLF4 KLF6 KLK3 KMT2D KRAS KRT18 KRT19 KRT7 KRT8 LALBA LAMC1 LAMC2 LANCL1 LBP LCN2 LDHA LDLR LECT2 LEF1 LEP LEPR LGALS1 LGALS3 LGALS3BP LGALS8 LGALS9 LGMN LHX2 LIF LIFR LIN28A LIN28B LIPA LNPEP LOC102724197 LOX LOXL1 LOXL2 LPA LPAR1 LRP2 LRPAP1 LUM LZTFL1 MAML1 MAOA MAP1S MAP2K4 MAP2K7 MAP3K5 MAP3K7 MAPK1 MAPK14 MAPK3 MAPK8 MARK2 MAS1 MASP1 MAT2A MAT2B MATN2 MBL2 MBOAT7 MBTPS1 MC4R MCL1 MDM4 MECP2 MED23 MEFV MEN1 MERTK MET MFAP1 MFGE8 MFN2 MIA2 MICA MIF MKKS MKS1 MLXIPL MLYCD MMEL1 MMP1 MMP12 MMP13 MMP14 MMP2 MMP3 MMP7 MMP8 MMP9 MMRN1 MOK MPI MPO MPRIP MRTFA MSC MSH3 MSLN MSMP MST1 MST1R MSTN MT-CO2 MT1B MTA3 MTAP MTHFR MTOR MTTP MTX1 MUC1 MUL1 MYC MYCN MYD88 MYDGF MYOC MYOCD NAAA NAT10 NCAM1 NCF1 NCF2 NDRG2 NEK8 NELL1 NFATC1 NFE2 NFE2L2 NFKB1 NGB NGF NGFR NHP2 NLRC5 NLRP3 NLRP6 NOLC1 NOP10 NOS3 NOTCH1 NOTCH2 NOTCH3 NOX1 NOX4 NPAS2 NPC1 NPEPPS NPHP1 NPHP3 NPPA NPPC NQO1 NR0B2 NR1D2 NR1H4 NR1I2 NR2C2 NR3C1 NRDC NRP1 NT5E NUCB1 NUDT11 NUP62 OAS1 OFD1 OGFRL1 OGT OPA1 OPN1LW OSCP1 OSM OTC P2RX4 P2RX7 P4HA2 PADI2 PAEP PAG1 PARN PARP1 PCBP4 PCLAF PCOLCE PCSK7 PCSK9 PDE4A PDE4B PDGFA PDGFC PDGFRA PDGFRB PDLIM3 PEMT PER2 PEX1 PF4 PGF PHKA2 PHKG2 PHPT1 PIK3CA PIK3CB PIK3CD PIK3CG PIN1 PINK1 PKM PLA2G1B PLA2G4A PLA2G6 PLAG1 PLAU PLB1 PLG PLIN1 PLIN2 PLOD2 PMM2 PNPLA3 PNPLA6 POLDIP2 POLG POSTN POTEF POU2AF1 POU2F1 POU5F1 POU5F1B PPARA PPARG PPARGC1A PPM1A PPM1G PPP1R12C PPP1R1A PPP1R2C PRDX1 PREP PRH1 PRH2 PRKAA1 PRKAA2 PRKAB1 PRKN PROM1 PROS1 PRRX1 PRTN3 PSAT1 PSMC5 PSMD10 PSMD7 PSMD9 PSTPIP2 PTCH1 PTEN PTGIS PTGS2 PTHLH PTK2B PTPN1 PTPN11 PTPN13 PTRH2 PWWP2A RAB25 RAB40B RABEPK RAC1 RACK1 RAPGEF3 RARA RASAL1 RBMS3 RBP1 RBP4 RCAN1 REG3A RELN REN RENBP RETN RGN RHBDF2 RHOA RIPK1 RIPK3 RLN2 RNF111 RNF19A RNF7 RNH1 ROBO1 ROCK1 ROS1 RPGRIP1L RPSA RXFP1 RXRA S100A1 S100A12 S100A4 S100A6 S100B S1PR2 SATB1 SCD SCRG1 SCT SCTR SCYL1 SDC1 SDC2 SDC4 SDCCAG8 SECISBP2 SEMA6A SEMA7A SENP1 SENP2 SEPTIN4 SEPTIN6 SEPTIN9 SERPINA1 SERPINA6 SERPINA7 SERPINB3 SERPINB6 SERPINE1 SERPINF1 SERPING1 SERPINH1 SESN2 SESN3 SETD2 SH3BP4 SH3BP5 SHBG SIRT1 SIRT2 SIRT3 SKIC2 SKIC3 SKP2 SLC10A1 SLC13A4 SLC17A2 SLC17A5 SLC22A1 SLC22A3 SLC22A8 SLC25A10 SLC25A13 SLC25A5 SLC26A3 SLC2A1 SLC2A4 SLC30A10 SLC33A1 SLC4A1 SLC52A1 SLC52A2 SLC5A2 SLCO6A1 SLIT2 SLPI SMAD2 SMAD3 SMAD4 SMAD7 SMAD9 SMARCA1 SMARCA4 SMG1 SMN1 SMN2 SMO SMPD1 SMUG1 SMURF2 SNAI1 SOAT1 SOCS1 SOCS3 SOD2 SORBS1 SORT1 SOX9 SPARC SPHK1 SPHK2 SPIB SPINT1 SPINT2 SPP1 SPRR2A SPRY2 SPTBN1 SQSTM1 SREBF1 SREBF2 SRF SRR SRY SST ST14 STAM STARD13 STAT1 STAT3 STAT4 STAT5A STAT5B STIM1 STING1 STK11 STMN2 STX2 STXBP5L SUCNR1 SUFU SUGP1 SULT2A1 SUN2 SVIP SYK SYNM TAB1 TAC1 TACR1 TAF1 TAGLN2 TALDO1 TAT TBK1 TCF21 TCF4 TDO2 TF TFPI TFR2 TGFA TGFB1 TGFB2 TGFB3 TGFBI TGFBR1 TGFBR2 TGM2 THBS1 THBS2 THY1 TICAM2 TIMD4 TIMP1 TIMP2 TIMP3 TIPE2 TLR2 TLR3 TLR4 TLR7 TLR8 TLR9 TLX2 TM6SF2 TM7SF2 TMED7 TMED7-TICAM2 TMEFF2 TMEM67 TMSB4X TNC TNF TNFAIP3 TNFRSF10B TNFRSF12A TNFRSF1B TNFRSF6B TNFSF10 TNFSF15 TNFSF9 TNPO3 TP53 TP53BP2 TP63 TPH1 TPH2 TPPP3 TREM1 TRIB3 TRIM22 TRIM32 TRIM5 TRPM7 TRPV4 TTC8 TTR TUG1 TWIST1 TXNRD3 UBE2I UGT1A1 UGT1A7 UNC93B1 USP39 USP4 UTS2 UTS2R VCAM1 VDR VEGFA VEGFD VIM VIPR1 VPS51 VSX1 VTN VWF WAS WDPCP WDR26 WDR35 WNT10A WNT2 WNT2B WNT4 WWP2 XBP1 XCR1 XPR1 YAP1 YWHAZ YY1 ZBTB7A ZEB1 ZEB2 ZFP36 ZNF267 ZNRD2

Column: pwad039_suppl_supplementary_tables.xlsx-Table_S5-Unnamed_2
Genes (1066): A2M AADAC ABCB1 ABCB11 ABCB4 ABCB5 ABCB6 ABCC2 ABCD1 ABO ACE ACHE ACTA2 ACTB ACVRL1 ACYP2 ADAM12 ADAM17 ADAMTS13 ADAR ADARB1 ADGRF1 ADH1B ADH1C ADH5 ADIPOQ ADIPOR1 ADIPOR2 ADRA1A ADRB2 ADRB3 ADRM1 AFM AFP AGA AGRP AGT AGTR1 AHR AICDA AIM2 AKAP12 AKAP13 AKR1A1 AKR1B10 AKT1 ALAD ALB ALDH2 ALDOB ALLC ALOX5 ALPI ALPP ANGPT1 ANGPT2 ANGPTL2 ANGPTL4 ANKS6 ANXA2 ANXA5 AOC3 AOX1 APC APEX1 APLN APOA1 APOB APOE APOH APRT AQP1 AQP2 AR ARCN1 ARHGAP24 ARHGEF1 ARID4B ARNT ARRB1 ARRB2 ARSH ARTN ASPM ASRGL1 ATG16L1 ATIC ATN1 ATP7B ATP8B1 ATRNL1 ATXN3 AURKB AVP AVPR2 AXIN1 AXIN2 AZGP1 AZIN1 AZIN2 AZU1 BAGE BAMBI BCHE BCL2 BCL2L12 BCL3 BCL6B BCR BDNF BECN1 BIRC3 BIRC5 BIRC7 BLVRA BMP1 BMP7 BMPER BOC BPI BSG BTBD8 C1QB CA9 CABIN1 CALCOCO2 CALR CASP1 CASP3 CASR CAT CAV1 CAVIN1 CAVIN2 CAVIN3 CBLL2 CCL14 CCL2 CCL27 CCL28 CCL4 CCL4L1 CCL4L2 CCL5 CCN2 CCN3 CCNA1 CCR2 CCR5 CD14 CD163 CD1D CD244 CD274 CD34 CD36 CD44 CD47 CD5L CD63 CD68 CD69 CD9 CDH1 CDH11 CDH13 CDK1 CDK2AP2 CDK5 CDKN1A CDKN1B CDKN2A CDKN2B CDKN3 CDO1 CEACAM3 CEACAM5 CEACAM7 CEACAM8 CEBPA CFB CFHR1 CHI3L1 CHMP2B CHPT1 CHRM3 CIB1 CIP2A CIRSR CISH CKS1B CKS2 CLDN3 CLNK CLTC CLU CNR1 CNR2 CNTNAP2 COL13A1 COL18A1 COL1A1 COL1A2 COL3A1 COL5A2 COMMD1 COMP COPS5 COX8A CP CPB1 CPE CPEB4 CPT1A CR1 CRACR2A CRH CRIPTO CRIPTO3 CRP CSF1 CSF3 CSN3 CST3 CSTB CTAG1A CTAG1B CTHRC1 CTLA4 CTNNB1 CTSL CX3CR1 CXCL1 CXCL10 CXCL11 CXCL12 CXCL16 CXCL2 CXCL5 CXCL8 CXCL9 CXCR1 CXCR4 CXCR6 CYBA CYBB CYBRD1 CYGB CYP17A1 CYP19A1 CYP1A1 CYP1A2 CYP27A1 CYP27B1 CYP2A6 CYP2B6 CYP2C19 CYP2D6 CYP2E1 CYP2R1 CYP3A4 CYP3A7 CYP4A11 CYP4F3 CYTH2 DBP DCC DCD DCLK1 DCN DCTN4 DCTN6 DDAH1 DDI2 DDR1 DDX5 DDX53 DDX60L DECR1 DENND2D DENND4A DEPDC5 DERL2 DGKB DGKE DGUOK DHCR7 DHDDS DKK1 DKK3 DLAT DMBT1 DMRT1 DNAJB11 DNASE1 DNMT1 DNMT3A DNMT3B DPP4 E2F1 EDN1 EDNRA EDNRB EGF EGFR EGR1 EHBP1L1 EHMT1 EIF1 EIF2S1 EIF2S2 EIF2S3 ELAVL2 ELN ENAM ENG ENHO ENO1 ENPP2 ENTPD1 EP300 EPAS1 EPCAM EPHB2 ERBB2 ESM1 ESR1 ETV3 EVL EXTL3 F2 F2R F3 F5 F8 FABP4 FAH FAM13A FAP FARSB FAS FBL FBN1 FBN2 FCGR3A FCGR3B FCN1 FCN2 FDFT1 FDX1 FGF19 FGF2 FGF21 FGF7 FGFR2 FGFR4 FHIT FHL2 FIBP FLT1 FLVCR2 FMOD FN1 FOLH1 FOXC2 FOXO3 FOXP1 FOXP3 FSD1 FSD1L FST FUT1 GABPA GADL1 GALT GAPDH GAST GATM GC GCA GCDH GCG GCK GCLC GDF15 GDF2 GEM GFER GGPS1 GGT1 GGTLC1 GGTLC3 GH1 GHR GHRL GIP GLB1 GLI1 GLI2 GLO1 GLP1R GLS GLT8D2 GLUL GMNN GNB3 GNE GNMT GNRH1 GOLM1 GOLPH3 GORASP1 GP6 GPAA1 GPC3 GPNMB GPT GPT2 GPX1 GRB2 GRIN2A GRIN2B GSK3B GSN GSPT2 GSTA1 GSTK1 GSTM1 GSTM2 GSTO1 GSTP1 GSTT1 GTF2H1 HABP2 HAMP HARS1 HAVCR2 HDAC1 HDAC2 HDLBP HEPH HERPUD1 HES6 HEXB HFE HGF HGFAC HGS HHIP HIC1 HIF1A HK3 HLA-A HLA-C HLA-DMA HLA-DPB1 HLA-DQA1 HLA-DQB1 HLA-DRB1 HLA-DRB3 HMBS HMGB3 HMGCS2 HMOX1 HNF1A HNF4A HOXA10 HP HPD HPGDS HPX HSD11B2 HSD17B13 HSF4 HSP90B1 HSPA12A HSPA4 HSPA5 HSPA8 HSPA9 HSPB3 HSPG2 HTR2A HTR7 HTRA2 HYCC1 IAPP ICAM1 ICOS IDO1 IFI27 IFITM3 IFNA1 IFNA13 IFNA2 IFNAR1 IFNAR2 IFNG IFNL3 IFNL4 IGF1 IGF1R IGF2 IGF2BP2 IGF2R IGFBP1 IGFBP2 IGFBP3 IL10 IL10RA IL17A IL17D IL17F IL18 IL1A IL1B IL1R1 IL1RN IL2 IL21 IL22 IL27 IL2RA IL4 IL6 IL9 IMMP2L INS INSRR IQGAP1 IRF1 IRF3 IRF5 IRF7 IRS1 ISG20 ISYNA1 ITGA2B ITGAM ITGB1 ITK ITPA JAG1 JAK2 JCHAIN JPT1 JUND KCNJ5 KDR KEAP1 KHDRBS1 KIF11 KIF1B KIR2DS4 KIR3DL1 KL KLF10 KLF2 KLF6 KLF9 KLHL1 KLK10 KLK4 KLKB1 KLRC4-KLRK1 KLRK1 KNG1 KRT18 KRT19 KRT8 LAG3 LAIR1 LALBA LAMC2 LAMTOR2 LBP LCN2 LDLR LEP LGALS1 LGALS3 LGALS3BP LHX2 LIF LIG4 LIPA LMLN LMNB1 LOC102724197 LOX LOXL1 LTA LUM LYVE1 MACC1 MACROH2A1 MAGT1 MAK16 MANF MAPK1 MAPK8 MARCHF2 MARCHF6 MARCHF8 MARCKS MAS1 MAT1A MAT2A MATN2 MAVS MBL2 MBOAT7 MCAM MCC MCF2L2 MCM2 MDM2 MEF2A MERTK MET MFAP1 MFGE8 MFN2 MGMT MICA MIF MINDY4 MLN MLXIP MMEL1 MMP1 MMP13 MMP14 MMP2 MMP3 MMP7 MMP8 MMP9 MMRN1 MPO MPV17 MSH2 MSMB MSMP MST1 MSTN MSX2 MT-CO2 MTAP MTFMT MTHFR MTOR MTR MTTP MUC16 MUC2 MUL1 MYC MYDGF MYLIP NAAA NAGLU NAMPT NANOS1 NANOS3 NANS NAT10 NBAS NCAM1 NCOA6 NDST1 NELL1 NENF NFATC1 NFE2 NFE2L2 NFKBIA NGF NGFR NLRP3 NME1 NOD2 NOS1 NOS2 NOS3 NOSTRIN NOTCH3 NOTCH4 NOX1 NOX4 NPC1 NPC2 NPM1 NPPA NPPB NPY NQO1 NR0B2 NR1D2 NR1H4 NR1I2 NR3C2 NR4A3 NR5A2 NRP1 NRP2 NT5C2 NT5E NUDT15 NUF2 NUMB NUP210 NUP62 NUP98 OAS1 OGA OPN1SW OPRD1 OR2AG1 OSCP1 OSM OTC P4HA2 PAEP PAG1 PAXIP1 PC PCNA PCOLCE PCSK7 PDCD1 PDCD1LG2 PDE1B PDE4A PDE5A PDGFB PDGFD PDGFRA PDIA3 PDK1 PDLIM3 PDSS2 PECAM1 PEMT PGF PHB1 PHEX PHKG2 PIAS3 PIGR PIK3CA PIK3CB PIK3CD PIK3CG PIN1 PINX1 PIWIL2 PLA1A PLA2G1B PLA2G2A PLA2G4A PLA2G6 PLAU PLB1 PLG PLOD2 PLXNA2 PNO1 PNPLA3 POMC PON1 POTEF PPARG PPIG PPIP5K1 PPP1R12C PPP1R13L PPP2CA PRDM1 PRKAA1 PRKAA2 PRKAB1 PRKN PRL PRLR PRMT1 PROC PROM1 PROS1 PROX1 PRRX1 PSG2 PSMC5 PSMD10 PSMD9 PTBP1 PTEN PTGDS PTGS2 PTH PTN PTPN22 PTX3 PYCARD QSOX1 RAB27A RAC1 RAD50 RALBP1 RAPGEF5 RARB RARRES2 RASGRF2 RASSF1 RB1 RBM45 RBMS3 RBP1 RBP4 RELA REN RETN RGN RGS2 RIPK1 RMC1 RNF187 RNF7 RNH1 RPP14 RPS27A RRM2 RTN4 RUNX3 RXFP2 S100A9 SAA1 SAA2 SARNP SCAF1 SCN7A SDC1 SELENOP SELP SEMA6A SERPINA1 SERPINA6 SERPINB3 SERPINC1 SERPINE1 SERPINF1 SERPING1 SERPINH1 SETD1B SF3B6 SFRP1 SFRP2 SFRP5 SFTPA1 SFXN1 SH2B1 SH2D4A SHARPIN SHBG SIGLEC1 SIRT1 SIRT2 SIRT3 SKIC3 SKP2 SLC10A1 SLC11A1 SLC11A2 SLC12A9 SLC13A4 SLC17A2 SLC17A5 SLC22A8 SLC25A1 SLC26A3 SLC27A5 SLC2A4 SLC30A10 SLC40A1 SLC4A1 SLC6A3 SLCO6A1 SLIT2 SLPI SMAD1 SMAD3 SMAD4 SMARCA1 SMARCA2 SMARCA4 SMARCA5 SMIM1 SMN1 SMN2 SMUG1 SMURF2 SNCA SNCG SOCS1 SOCS3 SOCS7 SOD1 SOD2 SOST SOX1 SOX9 SPARC SPHK1 SPINK1 SPINT1 SPP1 SPPL3 SPRY1 SPRY2 SPTBN1 SQSTM1 SRC SRRM2 SRSF3 SRSF5 SRY SST SSTR2 ST14 ST6GAL1 ST8SIA4 STAT1 STAT3 STAT4 STEAP3 STMN1 STS SUB1 SULF1 SYCE1L SYK SYNM SYT1 SYVN1 TAGLN2 TALDO1 TANK TAP1 TAP2 TAT TBC1D9 TEK TENM3 TEP1 TERT TF TFAM TFPI TFR2 TFRC TGFA TGFB1 TGFBI TGFBR1 TGM2 THBD THBS1 THBS4 THEM6 THPO THY1 TICAM2 TIMP1 TIMP2 TIMP3 TIPE2 TLR2 TLR3 TLR4 TLR5 TLR7 TLR9 TM6SF2 TM7SF2 TMC4 TMED7 TMED7-TICAM2 TMEM67 TMPRSS13 TNC TNF TNFAIP3 TNFRSF11B TNFRSF1A TNFRSF1B TNFRSF6B TNFRSF8 TNFRSF9 TNFSF10 TNFSF13B TP53 TP73 TPMT TPO TRAF6 TRH TRIM63 TRIO TRMU TRPM5 TRPM7 TRPV1 TRPV2 TSC1 TSC2 TSPAN31 TTR TWSG1 TYMP TYR UBE2K UBE2Q1 UCP2 UGT1A7 UMOD UNC5A UNC93B1 UQCRFS1 USF2 USP21 UTS2 UTS2R VASH1 VAT1 VCAM1 VDR VEGFA VEGFC VIM VIP VIPR1 VPS37A VPS51 VSIR VTN VWF WDR35 WIF1 WNK1 WNT10A WNT2 WWTR1 XPO4 XPR1 XRCC1 XRCC5 YAP1 YWHAZ ZGLP1 ZKSCAN1 ZNF148 ZNF267 ZNF410 ZNF699 ZNRD2 ZWINT

Column: pwad039_suppl_supplementary_tables.xlsx-Table_S5-Unnamed_3
Genes (820): ABCA1 ABCC2 ABCC3 ABCD1 ABCG5 ABCG8 ABHD5 ACACA ACACB ACAD9 ACADL ACADM ACADVL ACE2 ACKR3 ACLY ACOT13 ACOX1 ACSS2 ACVR2B ADAM17 ADAMTS13 ADH1B ADIPOQ ADIPOR1 ADIPOR2 ADK ADRA1A ADRA2B ADRB2 ADRB3 AFP AGGF1 AGPAT1 AGPAT2 AGT AGTR1 AHCY AHR AHSG AIRE AKR1B1 AKT1 AKT2 ALB ALDH2 ALDOB ALMS1 ALOX12 ALOX5 ALOXE3 AMPD1 AMPD2 ANGPT1 ANGPTL3 ANGPTL4 ANGPTL8 ANPEP ANXA6 AOX1 APCDD1 APLN APOA1 APOB APOC1 APOC3 APOC4 APOD APOE APOM APRT AQP7 AQP9 ARID1A ARID4B ARR3 ASPG ASS1 ATF3 ATF4 ATG3 ATG7 ATN1 ATP5IF1 ATP6AP1 ATP7B AVP BAMBI BCAP31 BCL2A1 BCS1L BDNF BECN1 BGLAP BHLHE40 BHMT BID BIRC3 BLVRA BMAL1 BMP4 BNIP3 BRD1 BRD4 BRS3 BSCL2 C1QTNF5 CA3 CAP1 CAPN2 CARD6 CASP3 CASP8 CASR CAT CAV1 CAVIN1 CBS CCAR2 CCDC80 CCHCR1 CCL2 CCL4 CCL4L1 CCL4L2 CCL5 CCN4 CCND1 CCR2 CCR7 CD14 CD163 CD2AP CD36 CD40 CD40LG CD44 CD5L CD68 CD69 CDK4 CDKN2A CDKN2B CEACAM1 CEBPA CEBPB CELF1 CEP19 CERS1 CERS2 CERS6 CES1 CES2 CETP CFB CFLAR CHKA CHPT1 CHUK CIDEC CKAP4 CLOCK CLPB CLTC CMA1 CMAS CMKLR1 CNBP CNDP2 CNR1 CNTF COL3A1 COX15 CP CPS1 CPT1A CPT1B CPT2 CREB3 CREBZF CREG1 CRIPTO3 CRP CRTC1 CRTC2 CS CSF3 CTDSP2 CTF1 CTNNB1 CTSB CTSD CWF19L1 CXADR CXCL1 CXCL10 CXCL16 CXCL8 CXCR2 CXCR6 CYBB CYCS CYP17A1 CYP19A1 CYP1B1 CYP2E1 CYP3A4 CYP4F3 CYP7A1 CYP7B1 CYP8B1 DAPK3 DBP DCTN4 DDAH1 DDIT3 DDOST DECR1 DEPTOR DGAT1 DGAT2 DGUOK DHDDS DHRS7 DLL4 DNASE2 DNMT1 DPP4 DUSP12 DUSP26 E2F1 EBP EDNRA EGFR EGLN1 EGR1 EHMT1 EIF2AK3 EIF2AK4 EIF2B5 EIF2S1 ELANE ELOVL5 ENO2 ENPP1 ENTPD1 EPAS1 EPO ERFE ERLIN1 ERN1 ESR1 ESRRA ETFA ETFB ETFDH F2 F2R FABP1 FABP5 FADS2 FAM3B FAM3C FANK1 FARSB FAS FASN FAT1 FBL FBP1 FBXO3 FERMT2 FETUB FFAR1 FFAR4 FGF19 FGF21 FGF23 FGL1 FIS1 FLII FLT1 FN1 FNDC5 FOS FOXA1 FOXA2 FOXO1 FOXO3 FPR1 FSTL3 FTO FUNDC2 FZD7 G0S2 G6PC1 G6PD GAB2 GABPA GABRD GC GCG GCK GCKR GDF1 GDNF GFER GGH GGT1 GGTLC1 GGTLC3 GH1 GHRL GHSR GIP GIPR GLP1R GLP2R GLRX GLUL GNA12 GNE GNMT GOLM1 GOT2 GPAM GPBAR1 GPD1 GPD1L GPR119 GPR35 GPR42 GPT GPX1 GPX4 GTF2H1 GZMB H6PD HACD1 HADH HADHA HADHB HAMP HAS3 HAVCR1 HDAC1 HDAC3 HDAC5 HFE HGF HHEX HIF1A HM13 HMGB1 HMOX1 HNF1A HNF1B HNF4A HNRNPA1 HNRNPA2B1 HOXD13 HPSE HSD11B1 HSD17B13 HSD17B4 HSF1 HSPA12A HSPA1A HSPA1B HSPA5 HTR2A ICAM1 IDH2 IFNA1 IFNA13 IFNA2 IFNB1 IFNG IFNL3 IGF1 IGF2 IGF2BP2 IGFBP1 IGFBP2 IGFBP7 IGLL1 IKBKB IKBKG IL10 IL13RA2 IL15 IL17A IL18 IL1A IL1B IL25 IL32 IL33 IL6 IL6ST IMMP2L INS INSIG1 INSR INTU IP6K1 IQGAP2 IRF2BP2 IRF3 IRF6 IRGM IRS1 IRS2 ITGA1 ITGB2 ITPR2 JAK2 JAZF1 KCNAB2 KDM4B KDM5D KDR KEAP1 KHDRBS1 KHK KLF15 KLF6 KMT2B KMT2D KRT18 LALBA LAMP1 LAPTM4B LARS1 LBP LCN2 LCOR LDLR LDLRAP1 LECT2 LEF1 LEP LEPR LGALS3 LIM2 LIPA LIPE LMNA LMNB2 LNPEP LOC102724197 LPAR2 LPIN1 LPL LRP1 LRP6 LRPPRC LTF LYPLAL1 LYRM4 MAP2K1 MAP2K7 MAP3K5 MAP3K7 MAP3K8 MAPK14 MAPK8 MARS1 MAS1 MAT1A MBD2 MBOAT7 MBTPS1 MC4R MCAT MCHR1 MCL1 MCTS1 MEN1 MET MFAP1 MFN2 MFRP MGLL MID1IP1 MIOX MLKL MLXIPL MLYCD MMP9 MOGAT1 MPST MRPS7 MSRA MSTN MT-CO2 MT-ND3 MT1B MTG1 MTHFR MTOR MTRR MTTP MUC1 MYC MYDGF MYOM2 NADK2 NAMPT NCAN NCK2 NCOA3 NEIL1 NES NFE2L2 NFKB1 NLRP2 NLRP3 NLRX1 NMRK1 NNMT NOCT NOS1 NOS1AP NOS2 NOTCH1 NPC1 NPC1L1 NPPC NQO1 NR0B2 NR1D1 NR1H3 NR1H4 NR1I2 NR1I3 NR2C2 NR2E1 NR3C1 NR3C2 NR4A1 NR4A2 NREP NRG4 NRIP1 NSMCE2 NTS NUCB2 NUDT11 NUP62 NUS1 OCLN OGT OPA1 OPCML OR10J5 OTC P2RX7 P2RY2 PAEP PAQR3 PAQR7 PARP1 PCK1 PCK2 PCSK9 PDC PDK4 PDZK1 PEMT PEX1 PGM1 PGRMC1 PHKA2 PHKG2 PHLPP2 PIF1 PIK3CA PIK3CB PIK3CD PIK3CG PIK3R3 PIN1 PINK1 PKM PKNOX1 PLAU PLEKHO1 PLG PLIN1 PLIN2 PLIN3 PLIN5 PLTP PMM2 PNPLA2 PNPLA3 PNPLA6 POC1A POLD1 POLR3A POMC PON1 POSTN PPARA PPARD PPARG PPARGC1A PPARGC1B PPID PPIF PPM1K PPP1R15A PPP1R3B PPP1R3G PQBP1 PRDM16 PRKAA1 PRKAA2 PRKAB1 PRKAR1A PRKD1 PRL PRM3 PRMT3 PRMT5 PRTN3 PSMA5 PSMD10 PSME3 PTBP1 PTEN PTGS2 PTK2B PTMA PTN PTPA PTPN1 PTPN6 PTRH2 RAB40B RABGEF1 RAP1A RARA RARRES1 RARRES2 RBL1 RBM38 RBP4 RELA REN RENBP REPIN1 RERE RETN RETSAT RIPK3 RLN2 RMND1 ROCK1 RPE65 RTL1 RTRAF S100A10 S100A16 S100A4 SAR1B SARM1 SCD SCP2 SDF2L1 SELE SELENBP1 SERPINA1 SERPINA6 SERPINB6 SERPINE1 SERPINF1 SESN3 SETD2 SETMAR SFRP5 SGK1 SGMS2 SHBG SIK1 SIK2 SIRT1 SIRT2 SIRT3 SIRT6 SIRT7 SKI SLC13A5 SLC16A1 SLC16A11 SLC17A5 SLC1A2 SLC22A5 SLC22A8 SLC25A13 SLC25A47 SLC27A4 SLC27A5 SLC2A2 SLC2A4 SLC3A2 SLC40A1 SLC4A1 SLC5A2 SLC7A11 SLC7A5 SMOC2 SMPD1 SMUG1 SMURF1 SNAI1 SNAP25 SNX10 SOAT2 SOCS3 SOD1 SOD2 SORBS1 SORT1 SP1 SPG7 SPHK2 SPINK1 SPINT1 SPP1 SPPL3 SPX SQSTM1 SRA1 SREBF1 SREBF2 SRI SSTR4 ST14 ST8SIA4 STAM STAR STAT3 STC2 STEAP4 STK11 STK25 STS SUGP1 SULF1 SUOX SYCP2 SYVN1 TAC1 TARS2 TBK1 TBL1X TBL1XR1 TBL1Y TCF7L2 TERF2IP TF TFAM TFEB TFF3 TFRC TGFB1 THEM5 TIMP3 TIPARP TLR3 TLR4 TM6SF2 TM7SF2 TMBIM1 TNF TNFRSF11B TNFRSF1A TNFSF14 TOLLIP TP53 TP63 TPH1 TRAF3 TRAPPC11 TRIB1 TRIM13 TRPC4AP TRPV1 TRPV4 TSN TWIST2 TXN TXNIP UBE3A UCP1 UCP2 UGCG UGT2B4 USP10 USP18 USP4 UVRAG VAV3 VCP VDAC1 VDR VEGFA VLDLR VMA12 XBP1 XPR1 XRCC4 ZBTB20 ZFP36 ZGLP1 ZGPAT ZMPSTE24 ZNF300

Column: pwad039_suppl_supplementary_tables.xlsx-Table_S5-Unnamed_4
Genes (118): ABCB1 ABO ACAT1 ADH1C AFP ALB ALDH1A1 ALX4 APRT AQP9 ASAP3 ATM ATR AXIN1 BBC3 BCL2 BLVRA BTG1 CASP8 CCL2 CCND1 CCR2 CCR7 CD151 CD82 CTNNB1 CYP2B6 DCTN6 DEK E2F1 EGF EGFR EIF3I ENC1 ENPP2 F2 FGF19 FGFR4 G6PD GLI2 GOLM1 GPC3 H2AZ1 HGF HIF1A HLA-A HPSE HSPA5 IFI27 IL2 IL6 KAT5 KDR KIF20B LDHA MAT1A MCL1 METTL13 MFAP1 MMP9 MT-CO2 MTG1 MTHFR MTOR NCAPG NHERF1 NUDT6 OGFR OGG1 PBX3 PDGFRA PDGFRL PDK4 PGF PIK3CA PNPLA3 PROM1 PSMD9 PTGS2 PYCR1 RTEL1 RUNX3 SERPINA1 SERPINB3 SERPINB4 SLC5A5 SOX1 SOX2 SPP1 ST6GAL1 STIM1 SULF1 SUV39H2 TAGLN TBC1D9 TERT TET1 TFPI2 TGFB1 TICAM2 TMED7 TMED7-TICAM2 TNF TNKS TP53 TPX2 TSC1 TSC2 UGT1A7 UGT1A9 URGCP VCAM1 VEGFA VHL XAF1 XRCC1 YAP1 ZNRD2

Column: pwad039_suppl_supplementary_tables.xlsx-Table_S6-Table_S6_List_of_genes_annotated_in_Aging_Atlas_database
Genes (496): A2M AARS1 ABL1 ADCY1 ADCY2 ADCY3 ADCY4 ADCY5 ADCY6 ADCY7 ADCY8 ADCY9 ADH1B ADH5 ADIPOQ ADIPOR1 ADIPOR2 AGPAT2 AGTR1 AIFM1 AKT1 AKT1S1 AKT2 AKT3 ALDH2 ALDH9A1 APEX1 APOC3 APOE APP APPL1 APTX AR AREG ARHGAP1 ATF2 ATF4 ATF6B ATG101 ATG13 ATG5 ATM ATP5PO ATR AXL BAK1 BAX BCL10 BCL2 BCL2A1 BCL2L1 BDNF BIRC2 BIRC3 BLM BMAL1 BMI1 BMP2 BMP6 BRCA1 BRCA2 BSCL2 BTK BUB1B BUB3 C1QA CACNA1A CALR CAMK4 CAMKK2 CARD10 CAT CBX7 CCL1 CCL13 CCL19 CCL20 CCL21 CCL26 CCL3 CCL4 CCL7 CCN2 CCNA2 CD14 CD40LG CD55 CD9 CDC42 CDK1 CDK7 CDKN1A CDKN2A CDKN2B CEBPA CEBPB CETP CFLAR CHCHD2 CHEK2 CISD2 CLOCK CLU CNR1 COQ7 CREB1 CREB3 CREB3L1 CREB3L2 CREB3L3 CREB3L4 CREB5 CREBBP CSF2RB CSNK1E CTF1 CTNNB1 CXCL1 CXCL12 CXCL2 CXCL5 CXCL6 CXCL8 CYCS DBN1 DCTN1 DDIT3 DGAT1 DLAT DLL3 E2F1 EDARADD EEF1A1 EEF1E1 EEF2 EFEMP1 EGF EGFR EGR1 EHMT1 EHMT2 EIF4E EIF4E1B EIF4E2 EIF4EBP1 EIF5A2 ELN EMD ENO1 ENO2 EP300 EPOR EPS8 ERBB2 ERCC1 ERCC2 ERCC3 ERCC4 ERCC5 ERCC6 ERCC8 ESR1 FADS1 FAS FBP1 FEN1 FGF21 FGF23 FGF7 FGFR1 FGFR3 FLT1 FOS FOXL2 FOXM1 FOXO1 FOXO3 FOXO4 GAPDH GCK GCLC GCLM GDF11 GDF15 GH1 GHR GHRH GHRHR GPX1 GPX4 GRB2 GRIA2 GRN GSK3A GSK3B GSR GSS GSTA4 GSTP1 GTF2H2 H2AX HBP1 HDAC1 HDAC2 HDAC3 HELLS HESX1 HGF HIC1 HIF1A HK3 HMGB1 HMGB2 HOXB7 HOXC4 HRAS HSF1 HSP90AA1 HSPA1A HSPA1B HSPA8 HSPA9 HSPD1 HTRA2 HTT IFNB1 IGF1 IGF1R IGF2 IGFBP1 IGFBP2 IGFBP3 IKBKB IKBKG IL15 IL1A IL1B IL1R1 IL2 IL2RG IL6 IL6ST IL7 IL7R INS INSR IRS1 IRS2 IRS4 ITGA2 JAK2 JUN JUND KCNA3 KCNAB3 KL KRAS LEP LEPR LMNA LMNB1 LRP2 MAP3K14 MAP3K5 MAP3K7 MAPK14 MAPK3 MAPK8 MAPK9 MAPT MAX MDM2 MED1 MIF MLH1 MMP1 MMP10 MMP12 MMP13 MMP14 MMP2 MMP3 MMP7 MSRA MT-CO1 MT1E MTOR MVK MXD1 MXI1 MYC MYD88 MYLK NBN NCOR1 NCOR2 NFE2L1 NFE2L2 NFKB1 NFKB2 NFKBIA NGF NGFR NLRP3 NOG NR3C1 NRAS NRG1 NUDT1 PAPPA PARP1 PCK1 PCMT1 PCNA PDGFB PDGFRA PDGFRB PDPK1 PECAM1 PEX5 PIAS4 PIDD1 PIGF PIK3CA PIK3CB PIK3CD PIK3R1 PIK3R2 PIK3R3 PIN1 PLAU PLAUR PLCG1 PLCG2 PMCH PML POLA1 POLB POLD1 POLG PON1 POU1F1 PPARA PPARG PPARGC1A PPM1D PPP1CA PRDX1 PRKAA1 PRKAA2 PRKAB1 PRKAB2 PRKACA PRKACB PRKACG PRKAG1 PRKAG2 PRKAG3 PRKCA PRKCB PRKCD PRKCQ PRKDC PROP1 PSEN1 PTEN PTGES PTGS2 PTK2 PTK2B PTPN1 PTPN11 PYCR1 RACK1 RAD51 RAD52 RAE1 RB1 RB1CC1 RECQL4 RELA RELB RET RFC4 RGN RHEB RICTOR RIGI RIPK1 RORA RPA1 RPS6KA5 RPS6KB1 RPS6KB2 RPTOR S100B SDHC SERPINB2 SERPINE1 SESN1 SESN2 SESN3 SHC1 SIN3A SIRT1 SIRT3 SIRT6 SIRT7 SLC13A1 SNCG SOCS2 SOD1 SOD2 SP1 SPRTN SQSTM1 SST SSTR3 STAT3 STAT5A STAT5B STK11 STUB1 SUMO1 SUN1 SYK TAB1 TAB2 TAF1 TBP TCF3 TERF1 TERF2 TERT TFAP2A TFDP1 TGFB1 TICAM1 TIMP1 TIMP2 TIRAP TLR4 TMEM67 TNF TNFAIP3 TNFRSF10C TNFRSF11A TNFRSF11B TNFRSF13C TNFRSF1A TNFRSF1B TNFSF11 TNFSF13B TNFSF14 TOP1 TOP2A TOP2B TOP3B TOPORS TP53 TP53BP1 TP63 TP73 TPP2 TRADD TRAF1 TRAF2 TRAF3 TRAF6 TRAP1 TRIM25 TRPS1 TRPV1 TSC1 TSC2 TXN UBB UBE2I UCHL1 UCP1 UCP2 UCP3 ULK1 VCAM1 VCP VEGFA VEGFC WNT2 WRN XIAP XPA XRCC5 XRCC6 YWHAZ ZAP70 ZMPSTE24
